Paper: PMC8091598
Source: Rummagene, which extracts columns of genes from supplementary tables. Genes are given as human symbols even where the study used another organism, and not in the table's order.

Column: LSA-2020-00944_TableS4.xls-Feuil1-Gene_1
Genes (113): USP9Y GLI3 HDAC9 VANGL1 PLCB4 CITED2 ST6GAL1 GBP1 C1GALT1 AGTPBP1 NRN1 CTNNA3 DBX1 RABL3 SLC16A6 TMEM178B MCHR2 ARHGAP36 SATB1 SMIM8 LIPC IGF1R RBMX2 ARX LSG1 CNTRL LPAR6 OR6C76 RIOX2 FAM13A SLC30A7 RBM41 NDP CHIA BARD1 FCRL2 ARMCX1 PYHIN1 NPSR1 PRKG2 ZPBP SLC26A7 GZMA PPP1R12A CAMK4 BARX1 RASGRP1 TBX19 CATSPER2 PLXNA2 DEPDC1 FYB1 RASA1 ZNF599 DPY19L1 SYNCRIP CDC42EP3 SAMD9 POC5 ORC5 BBX HSFY2 RBM22 NFE2L3 MAPKAPK5 ARHGAP31 SDK1 CST7 BTG3 RGS7 DDIAS SERPINB1 ALPP CCR3 CSTF2T SORD GNAQ SLC4A4 CDK17 RGS22 HMSD SUPT3H CHD1 TEX13A UTY NSUN6 HSD17B4 KRABD5 ADGRG7 CHORDC1 DMAC1 NBDY SLC27A6 CARS2 C1D FOXB1 DYSF TFG TSPYL5 RNASEH2B TGIF1 KLRB1 JAK2 RDX SPATA31A1 SPATA31A6 NMBR GABRR1 LPCAT1 TTLL7 THBS2 DPYSL2 GLT8D2

Column: LSA-2020-00944_TableS4.xls-Feuil1-Gene_2
Genes (86): ENOX2 MNDA CEP78 COX7C DCK CAMK1G IL1RAPL2 ZNF30 CRYBG3 C21orf91 PRPS1L1 DCTN4 AHSP RAB14 ARRDC4 FARS2 GTF2E1 QPCT SYNDIG1 VWC2L BMPER AQP9 CLIC5 KDM4C ARMCX4 CCR1 SPIN3 DDX3Y ZNF638 MRPL36 SERPINB9 XXYLT1 APMAP XCL2 CACNB2 BNIP2 BNIP3L NPVF MAGEB18 DPH5 TNFAIP8 LRRTM3 FH PTPDC1 THBS1 RCL1 PLCB1 WIPI1 GABRR2 FCRL1 RAB30 RB1 TMEM45A SV2C DKK1 HTATIP2 ADGRG7 DIS3L2 MTDH SERPINB10 CD47 ADIPOQ CHI3L2 BMP3 WDR36 KDM5D NPSR1 NUP62CL KCNH8 DLGAP1 TDG RUNX1T1 EFHC2 ZC3H12C ELK3 KCNRG NAXD VWC2 ALDH2 OTOGL SMOC2 C7orf25 COL28A1 CARD11 PRDM13 OR6C65

Column: LSA-2020-00944_TableS5.xls-Feuil1-RT-qPCR
Genes (26): ETV1 BTG1 STAT2 OGG1 ETS1 ATF6 RAD18 BRCA1 XRCC5 POLR2K CHD2 KMT2E ARID2 ESR2 BUB1 JMJD1C ESR1 RPL37A CENPC NUDT1 BTNL9 ADCY9 TP53 GAPDH MRTFA H2AX

Column: LSA-2020-00944_TableS1.xls-Feuil1-Gene1
Genes (682): SLC12A6 SGIP1 RAD51B SMIM26 RBBP5 MRPL33 BTNL9 TMSB4X UBXN8 FUBP1 TDG RNF168 RPF1 KLRB1 SSH2 METTL14 ETV1 EIF3E ATP6V1G3 VIRMA BPGM ARHGAP25 CETN3 PEX3 USPL1 AMACR FANCM OIP5 ZNF184 KNTC1 JAG2 PLAC8 GABARAPL1 POLR3GL NUP107 SCFD1 LAPTM4A GOLT1A CCT4 ZGRF1 TPK1 RPL23 NSG2 WDR73 THRAP3 MAP3K19 TMPO CCNT1 RPS26 RPS20 PSMD4 NRDE2 DHX29 CEP44 PLEKHA3 HNRNPC H1-3 FAM174B CA13 SRP54 TMUB2 SLFN14 CLCN3 ALG8 NOA1 SERP2 EPC1 ZMYM6 CCNT2 RNASEL EIF3H RPUSD2 H3-5 PIKFYVE CHD8 SRSF11 COXFA4 MRPS18C DUSP19 MKI67 SMC2 ANAPC15 CD274 TRAPPC13 CCN4 ORC1 CBX5 NFE2 DHX36 MYL6 SELP RPL37A PI4KB WDR19 OTUD6B INTS8 RAD18 CRADD WDR75 DCAKD NDUFA12 ERC2 CHST1 EIF4A2 HCLS1 DTL GIMAP1-GIMAP5 UFC1 FXR1 RSPH3 RPS29 ZKSCAN8 MAP2K6 NDUFA5 RPL13A PBXIP1 DCP2 PRUNE1 CLP1 SELENOP GTPBP10 RPL7L1 NUP155 RANBP6 ILF2 BBS9 ATG7 KCNJ4 MOB1A AOAH OXSM TSNAX MAPK12 XRCC4 COQ10B USP8 LYRM7 IKZF2 IGF2BP3 RUNX1 H2AC15 ZAR1L APBB1IP CTNNA3 ZBTB46 NDUFB6 SYNE1 LCP2 CLHC1 PARP11 MCL1 ADAMTS6 OGT NUP35 NME7 GANC FERRY3 TGDS EXOSC9 KMT2E KLHL20 LSM8 LRRIQ3 PSMA2 PPP4R3B RIT1 DPH5 EBF4 RP2 EID3 SUCO CYFIP2 ARLN PNRC2 MRTFA ASCC1 GPBP1L1 RLIM CD53 WDR44 RET SELENOI RNF144B GEMIN5 UQCRB DR1 NMNAT1 HADHB OSTC SDE2 MIER1 EMC2 PRRC2C MEIG1 CLEC4A HIKESHI SNW1 NRAS VCAM1 RBM39 ATP6V0A1 MRPL17 MANEA SFR1 CTDSPL2 TAF1A BCLAF1 SGO1 ARID5B TMEM140 PBLD CCM2 XRCC5 MCEE EML6 CDC73 TRAF3IP2 PSMA6 KRR1 NDUFB3 DIS3 EZH2 RABGGTB TIPE2 SRP9 CNOT8 GTF2B VGLL4 MTTP EGFL7 PLRG1 NDUFV2 CLEC2B SRP72 CDC42 ZBED6 MTF2 DLG2 GLA CSTF2T PKIB ELP3 ARHGDIB NDC80 GRK2 ZWILCH CBLL1 RHBDL3 STK38 RMDN1 VPS72 SUSD6 RPL24 ANGPTL4 ERGIC2 LRIF1 MICU1 SETDB2 RFX5 NEMF FCF1 RNF157 COA1 SPOP ELAPOR1 SRBD1 MMADHC ZNF684 NCS1 PHF20 ACTR3 FGF7 PGK1 EXOSC5 ENSA ZNF518A TTC14 NUDT4 SNAP23 TESPA1 PCNX4 IARS1 CSNK1A1 ARF4 OSGEPL1 CCDC28A FBXO38 IGF2BP2 TSC22D1 RNFT1 COL12A1 LSM1 PUM1 TRIB1 ZCCHC13 AGA GART KIF20A MAT2B SERBP1 SARNP MED28 SACM1L SNORC PCF11 GLRX EIF2S1 DDX3Y NVL MAGOHB NABP1 ARMC1 MTERF1 NCOR1 MRPL52 SRSF3 WNT4 CRTAC1 C6orf62 CELF2 ZBTB6 FCGR2A BRWD3 RGS2 COPB1 ATF6 HARBI1 SF3B4 ZNF322 DNAJC2 NFIX DNAH17 GTF2F2 ZNF45 RTRAF SLC39A1 ARID2 POT1 VPS50 RPRD2 OTUD4 SP110 RNASEH2B MORF4L2 SF3B3 IRF2 BAZ2B H4C2 OXNAD1 PRPF3 TRPV2 NUF2 RPP30 EBF3 DYNC1H1 CASP10 CRYBA4 ARRDC3 WIPF1 RPS12 RAB11FIP4 SAT1 RNPC3 PRPF39 ZBTB35 IL23A ELP4 PPP2R2A ZNF189 ARID1A RAB2B AASDH IQCB1 MANBA GTPBP2 SF3B1 HSD17B4 GRIN2B NSRP1 PPIL3 CEP162 RAP2A GDF1 PRIM2 H2AZ2 USP42 ETS1 TIMELESS TMCO1 POLG2 CBLN1 RBM34 DNAH7 PTTG1 ZNF207 PPP2R3C PPP1R26 SLAMF1 SPRYD4 NR5A1 C4orf33 CDKAL1 MPZL3 NHLRC3 H1-2 TOMM20 CARF PRR11 XIAP TBC1D15 TIA1 ZFYVE26 RIPOR2 NXPE3 CENPK LYPLAL1 LRRK2 B9D2 ZSCAN30 NUDT5 ID2 GIN1 PPFIBP1 TOMM7 RBM12B TMEM126A COX17 RTN4IP1 SHC1 TAF2 RASGRP3 IL7R BUB1 RPL27A ZPBP2 PTRH2 MED7 PTCD3 ADCY9 SCARF2 SPAST AKR1A1 ZRANB2 ISY1 RABL3 AIDA MRPS33 CENPC DYNLRB1 SYTL2 RPL34 DARS2 ZCRB1 XRN1 SNRNP27 RICTOR SYNCRIP SLC25A13 TXNIP TNPO3 MYL12A RIOK2 ATG9B H3C2 RPS11 AP3B1 MED1 CCDC97 PPIL4 RFC3 GPR65 RBM23 MTBP PSMA3 C11orf58 IRAG2 CTSC TFB1M PPP2R5E COMMD1 GPR155 SEPSECS BRCA1 CHRNA9 NMI TIMM9 ATG4A FBXO15 DDX23 P2RY1 SNRPG ATG4C SLC30A6 DAD1 PJA2 SRGN POLR2K RPL22L1 TBC1D7 HSD17B6 TRIM38 RTP2 WDR5B COX16 HAUS6 PRSS12 POU3F1 NSUN3 STAT2 ODR4 TP53 PGAP4 MRPL51 TSLIG1 PNISR ALKBH1 AZIN2 NBR1 RPL30 ZNF143 FNDC10 PRR13 CALCOCO1 SKIC3 SOX18 TTK ZNF608 GNG5 LRTOMT ING3 H3C12 TNRC6B G2E3 NCSTN INTS4 H3C11 JAML CSTF3 GIMAP4 SETDB1 RBM25 IRAK4 DNAJC15 USP16 DCTN4 SUGT1 MEDAG COPS4 ALG5 CCDC77 U2SURP GTPBP8 ATXN7L3B ZCCHC10 RIGI H4C8 PLXNC1 MRPL48 CSPP1 THAP6 SEC24C UBE4A COQ5 PTX3 CHMP1B FGL2 TRAF3IP3 TMEM154 TOX4 CHAC2 DRC11 ARL6IP5 NOL11 CAT ITGB3BP VPS45 H4C5 UTY NDUFA1 ATF7-NPFF TARS2 TAC1 VPS13B PFDN1 METTL25 ALG14 SDAD1 PIGK ZC3H10 TMEM161B STAM TANK UBR1 IP6K2 NUBPL MED6 MRPL42 AGAP3 RPL39 H2BC21 USF1 CAMK4 LUC7L3 BBS12 MRFAP1L1 NACA RAB13 NSUN6 GSTO2 RPL21 KDM4D CDC23 NPAT ERMN PLEK N4BP2L2 TRMT1L RPL9 SH2D1A HMMR TAF13 DCN TTC1 SLTM SCYL1 ADGRE5 ATP5MG HTR6 C3orf38 PEX12 WBP11 AFF1 S100A10 RECQL5 C1D RPL35A SLC9A8 SP100 LAMP2 MAD2L1 MIS18BP1 METTL18 BNIP2 RBMX HBS1L CHD2 ZC3H13 SAP18 CDC7 NPTXR GIMAP2 NRBF2 GLIPR1 TAF12 ST8SIA4 USP15 SNX11 AFAP1L2 CPB2 AKAP3 MRPL1 AP3B2 SMARCAD1 KDM5A FOXP1 RBPMS2 LAMTOR3 AGPAT4 ZNF266 SREK1 RAPGEF6 AKIRIN2 MITD1 GUF1 CWC27 BOLA1 CENPQ INTS13 MYCBP2 H2AC12 PEX13 LSG1

Column: LSA-2020-00944_TableS1.xls-Feuil1-Gene2
Genes (268): CHIC1 CFAP126 PICALM IRF6 TUT1 ATF7IP H2BC5 ANAPC16 UBE2D3 FSD2 ABHD16B DENND2B CHD8 SCLT1 TASOR PRIM1 GRAP2 PIBF1 OR2V1 TIMM21 JMJD1C TAF9B LRIF1 EMC4 PPWD1 ZNF287 TNFSF11 ZFYVE26 GTF2E1 BAG4 ORC3 SKA2 AREL1 ATF7 DDX3Y CUL4B KIAA0586 VMP1 E2F5 HNRNPH2 CYTIP BROX CCDC32 MTREX ORMDL2 SLU7 TSC22D1 MBNL1 OR2AG2 SON CAPSL STARD13 CASP3 CPEB4 STK17B FKBP7 SWT1 NDST3 RPS23 POLR1A H2AC6 NCAPD2 H2AC21 BCL6 CCDC59 USP53 H2BC12 LRATD2 TOX4 NR6A1 ATM ZNF74 RIPOR2 ANXA2R GIMAP1 ETFBKMT PRORP ABLIM1 WDR36 BTG1 BLZF1 FKBP3 HELQ CCDC146 GIMAP6 METTL4 DHFR2 H2AC4 MMUT AGPAT2 SELL RPS27 MINDY1 KIDINS220 GBX1 RHOH KDM2A SREK1IP1 MPHOSPH10 WIPF1 MRPL22 SLC35D1 GIMAP7 RAD51B SGPP1 ATP8B4 EIF2AK1 H4C13 TRMT10A FYB1 CLEC2D UTY H2BC13 GNG2 CKS1B RAD51AP1 MEF2C SGSM3 INTS7 R3HCC1L COPS5 PPP2R5C COX7A2 TMEM126B LRRC40 NUFIP1 DNAJC12 ITK RNF20 H2AC20 WDR12 MBNL2 EXOSC8 SRP19 CWC15 KCNRG ADGRV1 SLA ATG7 ARSK TRIM62 CHD2 HNRNPH3 DLX6 CDC123 TAGAP GPR88 LCP1 MRPL50 PIGL NUDCD2 UBE2N NUMA1 FGFR1OP2 NIF3L1 PDIA4 CHP1 H2BC15 CEP97 CENPL CERS1 RFTN1 BKGD PUS7L BCKDHA TMEM167B FPGT-TNNI3K RGMA KCNK10 QRSL1 TRIM23 PRPF38A CFLAR PEX12 ZC3H11A BLVRA PDE4B TMEM69 ABCB8 SDHAF3 RNF111 RPL41 H3C4 S100A11 IKZF3 RPS28 TRA2B TXNRD1 BMP10 FOXI1 CREB3L4 NGEF NECAP1 EFCAB7 RPS27A USP6NL EAF2 COPS4 MRPL30 COPA KLHL8 RCHY1 CD69 TMEM167A SAP30BP SMARCC2 VCPIP1 TMEM87A SLC39A9 HYCC2 COG4 CELA3A BRD8 LARP7 RAB3GAP1 RBBP4 RPL4 MARCHF4 SERINC1 ADAT2 H2AC17 FBXO8 SPTBN1 PSMC2 RNF113A PPHLN1 ZNF560 HADHA NBL1 POLR3GL RBM8A MAD2L1BP CRADD SLIRP PPP1R15B PTPRE STAG2 CD48 PUS10 CCDC90B MRPL13 ITGB1 ATP6V1D TNFAIP8 MRPL32 LZIC ATG13 FRMD8 INO80C PAN2 ALOX5AP IMMP1L ZSCAN2 CYTH1 BRCA2 ADAMTSL4 CCNL1 H3C8 ACKR3 RSRC2 TPR NDUFA9 PSMD10 HNRNPA1 ESR1 CLIC6 LIAS BICD1

Column: LSA-2020-00944_TableS1.xls-Feuil1-Gene3
Genes (5): BOLA1 H2BC21 TAF1D H2BC17 FPGT

Column: LSA-2020-00944_TableS3.xls-Feuil1-Transcription_Factor
Genes (13): CREB1 MYC RNF2 ELF1 FOXP3 TAF1 KAT2A ILF3 ILF2 POU5F1 SREBF2 ESR1 JARID2
